Paper: PMC12292091
Source: Rummagene, which extracts columns of genes from supplementary tables. Genes are given as human symbols even where the study used another organism, and not in the table's order.

Column: biomedicines-13-01723.nxml-Table_1-Gene
Genes (11): ANGPTL3 APOB APOE CDKN2A CELSR2 CETP LDLR LPA PCSK9 PSRC1 SORT1

Column: biomedicines-13-01723.nxml-Table_2-Key_Gene_s_Involved
Genes (8): ADRB1 CYP2C19 CYP2C9 CYP2D6 CYP3A4 LDLR PCSK9 SLCO1B1
